Paper: PMC8102483 (part 8 of 9)
Gene lists read by software from the paper's tables and supplementary files (Rummagene). Names were converted to human gene symbols, whatever the organism studied; row order is not kept.

Column: 41419_2021_3724_MOESM8_ESM.xlsx-Mes_Peri1_CtrlPsor_DEG_SigDownG-Unnamed_0
Caption: chart in (Fig. 3D) and all differential expression data was listed in (SI Table **4**)  Supplementary table 4
Genes (55): PLN, RIGI, NRGN, RERGL, SLC22A3, HOMER1, UBR1, PLCB4, SORBS2, NTF3, PGBD5, GALM, NTRK3, RPL36A-HNRNPH2, LARP1B, KCNMA1, SRSF12, TULP2, MT1G, SLC41A1, SLC38A1, MAFB, SEMA4A, CASQ2, UBE2S, NAALAD2, CSDC2, SNCG, STOX2, PDZRN4, FOSB, ADRA1A, ZNF141, NTRK2, GADD45G, ENTREP1, UNC13C, TEX14, MMRN1, CDC27, EGR1, HSPB8, MPP7, TMEM51, SLC10A1, ITGA8, SGCA, LGR5, ENTPD3, DES, PCP4, ZNF460, PGAM2, ECRG4, ATP1A2

Column: 41419_2021_3724_MOESM8_ESM.xlsx-Mes_Peri1_CtrlPsor_DEG_SigUpGen-Unnamed_0
Caption: chart in (Fig. 3D) and all differential expression data was listed in (SI Table **4**)  Supplementary table 4
Genes (967): ACAN, MRPS15, NCOA7, HPRT1, ARHGDIA, MICALL2, PTPN1, PYCARD, TKT, USP13, EFEMP2, TADA1, PLEKHG3, ATP5F1E, NFATC4, H2AJ, TSHZ3, GPM6B, HLA-F, EPHA2, XPO6, TPGS1, LRRC17, KRT17, KCNE4, POSTN, EHD2, MCTS1, CHST11, CARD9, VCAN, CLPTM1L, NCKAP5, COL1A2, SYTL2, TP53I11, MXRA7, PDXK, VAMP5, IFITM1, CARS1, APOE, EVL, MMP2, MARCKSL1, AFAP1, HM13, CYRIA, PPIA, GUCY1B1, BASP1, EIF4E2, PSMB10, KRT6A, MAGED1, PDLIM1, ZBTB1, E2F4, COL1A1, EPS8, ECE1, ARHGAP1, GARS1, ADAM9, PTGES2, APBA1, RRBP1, LY96, DEF8, PSME2, MRPL14, ZC3H12A, PAG1, SMAP2, FILIP1L, EXT1, IL6, TMEM74B, CERS6, TMEM204, COL5A1, MRPL36, IGFBP7, PAMR1, SAMHD1, SNRPG, LY6E, IL13RA1, OSMR, SPARC, PDHB, PDGFRB, PRRX1, RAB32, LYPLA1, ARID5A, ASAP1, CAPZB, CIMAP1B, FBLN2, RBP5, SNX5, ADGRF5, PAPSS2, COMMD4, RCSD1, SOCS1, ADAM19, SP100, EMILIN1, HAT1, CHSY1, HS6ST3, RPA3, NUDT5, LASP1, LGALS1, CNR1, VPS25, URM1, CD63, MAMLD1, CCDC28B, IL32, TMEM165, STEAP4, STAT1, SLC38A9, MVP, KCNQ3, SH2D3C, CTTNBP2NL, RABAC1, NME1, PXDN, PLOD1, VASP, GLIS3, ARID5B, GOLT1B, EMP3, CALU, SMAD3, RAN, BLTP2, MOSPD2, TIMM13, HTRA1, AHR, IGFBP2, MYO1E, NID2, PSMB9, IL34, LACTB, SQLE, CD2BP2, GSDMD, ADAMTS4, CMAS, TSPAN4, CCT8, RAMP1, SLC39A7, GLIS2, FZD10, ANXA5, S100A11, MARCKS, CARS2, TNFRSF21, AVEN, POLR2L, ATP13A3, MGAT1, PDE10A, IFNAR1, TEAD4, TENM4, CTSK, KRT5, COL14A1, A2M, P4HB, GLRX3, DDX49, SBNO2, BAX, COMMD8, RNPEP, FAS, SRPX, FSTL1, YWHAH, WDR41, PGGHG, DEGS1, HEPH, SLC22A23, RGS5, COL6A3, CDK18, EVA1B, RHOG, MGAT3, HLA-C, TAGLN2, ENO1, FBLIM1, RPN2, SEPTIN11, PRRX2, DLG5, RBMS1, GNAI1, EBF2, MRPL17, ARSJ, SLC7A2, ETS1, RSU1, PRKAR2B, TRANK1, CISD2, COL15A1, MRTFA, CD248, GBP1, EIF2AK3, AFAP1L2, TRIM2, KRT6C, COX5A, TBC1D9B, PDIA3, CD320, DNMT1, PAXX, ITGA5, ADAMTS10, FAM107B, SEMA5B, TMX3, SEZ6L2, APCDD1, FKBP10, CTDNEP1, HTATIP2, AGRN, NOP10, CNN3, RPLP0, TFPI, WNT6, BLOC1S1, SLC30A7, TUBB2B, EFHD2, NAA25, CXCL2, B4GALT2, POMP, COPS8, MVB12A, ADISSP, CRLF1, MSC, P4HA2, COL18A1, RGL1, LAMA4, COL5A2, ELOVL1, PPP1R14B, CCT5, SERF2, GMFG, METRNL, DBN1, RUNX2, FAIM, CD59, ITGAV, JAG1, SLFN5, ACTR3, GLIS1, ITCH, SMOC2, COPG2, IRAK2, PRELID1, TXNDC17, NTMT1, EIF4EBP1, PHLDA1, BCL2, COPS9, LUM, THY1, SLC38A10, TAPBP, IFITM3, FOXK1, FMOD, CD276, MBOAT2, COL3A1, TPBG, CALR, NID1, EDNRB, TPM4, DLC1, ARHGAP15, PLAGL1, HLA-A, RAB31, NCOR2, RNPEPL1, ARPC3, PFDN4, KCNJ8, IFI27, TANK, AOPEP, TPPP3, ARMC2, CCN2, MEIS1, EGFLAM, RPN1, TBC1D2B, METAP1, MYL12A, FIBP, FGF13, CYBA, AGAP1, RANBP1, SHOX2, PDE4A, C1S, SEMA5A, CYP1B1, FSTL3, MOCS1, ZNF580, CAP1, NFKB1, TMEM176B, NNMT, TMSB4X, COL23A1, HEG1, TPRKB, SRM, FLT1, USP6NL, TM9SF4, MRPS16, BTN3A2, GIT2, GRM8, MAP1B, PEA15, PPIH, CDK2AP1, SPRY4, NPTX2, CHST15, KCNS3, EMC2, ISOC2, RBM20, GPRC5A, QDPR, PDIA4, WDR45, IRAK3, FAT1, SASH1, S100A8, PPIB, AHCY, QARS1, MRPS21, CLPP, KIFC3, COLGALT1, TWF1, CTSC, TTC39C, CAPN1, PRDM1, ICMT, POLE4, UBE2E1, LARGE1, FAM89B, PRR16, PAICS, CISD1, TAF9, COXFA4L2, CD40, MARK3, TNS3, ATOX1, TIMP1, ACSL4, AP3M2, TFDP1, TBCC, DAP, B2M, FBXW8, FAM110B, TNFAIP3, CDH13, KIFAP3, LSS, IGFBP4, COTL1, DUT, SDF2L1, HMOX2, TNFRSF12A, BLMH, PDGFA, OSTC, COPB2, PPP1CA, ATP6V0B, LRRC32, LIN7A, PPP1R14A, SGIP1, SH2B3, TRAM2, UBE2V1, STX12, DCLK2, BATF3, RAB8B, PLXND1, STMN1, RASA3, BACH1, TBX15, GORASP2, SDF4, RARS1, CHN1, INPP4B, PCLAF, RPL9, ANXA6, GTF3C6, NABP1, ISG15, RCC2, UBA3, CDC42EP5, FBLN1, LAP3, ITGB3BP, DBI, SLC1A5, C1orf122, GGCT, UACA, CALD1, ANPEP, PLOD3, SURF4, TMOD3, CDH11, PSMB8, IRAK1, TAF1D, DDOST, NAA10, SNAI2, GUCY1A2, SSNA1, ADGRE5, PTPRE, ABCD3, MRPS12, IL1R1, SLC75A1, FLOT1, HDAC7, NIN, GPX3, SERPINE2, TMSB10, COPG1, CYB5R3, HIPK2, PPP4C, TAX1BP3, VGLL3, SPRY1, ACTG1, F2R, FOXS1, NDUFB3, TSPAN15, SPARCL1, ZNF217, MAP7, TIMM8B, ECHDC1, CCL8, NDUFA6, FN1, HSPB7, PTPN13, OLFM2, NACC2, RFTN1, JOSD2, PAK1IP1, ELK4, TRAPPC2, ANGPT2, SLC7A5, TP53INP2, PCNA, TAF1B, KCTD20, DTX3L, WASHC4, LAMP5, NIBAN2, NUDT1, SELENON, CLTC, NLRC5, KDELR2, FOSL2, PLAU, PCDH18, TNFRSF1B, ST8SIA1, FGD4, ANKLE2, MMP14, APRT, DOCK10, PTRHD1, CCL19, COPE, SSR3, PTTG1, TMEM11, MEDAG, TCIM, DAB2, PABPC4, FAM91A1, PITPNC1, ITGA1, APOLD1, ITPA, ADAM33, PI15, CRAT, SERPINF1, ABL2, FBXL3, DNAJC13, OAF, DUSP23, LYRM4, PSMA3, SUSD2, RNF145, TIMM17A, MCM3, UGGT2, EXOC1, TCIRG1, MAP2K2, TMEM258, PLXDC1, IFI16, FAM114A1, EGFL6, ADAMTS5, PDZD11, PARP14, REXO2, ANXA2, MPV17, REM1, ITPKB, ACTA2, VCAM1, SERPINI1, SOD2, SELENOS, CDH8, MRTO4, RECQL, TNIP2, GLRX, CTSZ, PARVB, SEC61B, TYMS, OSTF1, ARHGDIB, COX4I2, PRPS2, LOXL1, CRELD2, UBE2E2, DDAH1, SLC39A14, BICC1, ARPC2, PTPN18, ADAMTS9, BGN, RHOBTB3, TSHZ1, MIS18BP1, TMX1, INSIG2, TLNRD1, S100A9, CLSTN3, RUNX1, HOPX, MYH9, SH3PXD2B, ADAMTS12, CMIP, AP1S1, BCAR1, RGS10, TRAF3, UBA1, TNFRSF11B, PREP, PLEKHM2, PCBP3, FEZ1, ARRDC4, CLEC11A, PSMC4, SMC4, PSMD8, S100A2, ATP5MF, LDLRAD3, SLX4IP, AASDHPPT, PDCD5, TYMP, UGCG, UBALD2, PXDNL, MCC, PARP9, TRPC6, TLE2, FKBP1A, RCN1, ABLIM2, COL6A2, FGF14, ABCC4, HIGD1B, TNIP1, NICOL1, TAP1, MGAT4B, CRISPLD2, CYP7B1, NHSL2, SH3KBP1, CD4, ARRB1, SEC31A, COL5A3, MX2, MRPL15, HIF1A, TET2, STK17B, CTTN, S100A7, HSPA2, GJA4, SMARCB1, FBN1, PROS1, LAMB1, FHL2, SMARCD1, CCDC102B, CTSA, PTGIR, LHFPL2, NPAS2, DCD, SHMT2, STAT5A, TNFRSF1A, DTYMK, MYDGF, TWF2, RAI14, CLEC3B, STOM, IRF9, CAPZA1, DPYSL2, PKD2, FYN, RUNX3, EMC8, MRGPRF, RPL22L1, SLIT3, KPNA2, LGALS7B, LAMB2, LOXL2, LZTS1, COPB1, THBS1, LURAP1L, MRPS2, UBE2F, CYGB, CACNA1D, YEATS2, TMEM119, EMILIN2, LGALS3BP, HSBP1, DUSP14, ZMIZ1, HNMT, ACTR2, AGPAT5, SCO2, TRIAP1, TRAPPC1, SEC61A1, CCL13, PARP1, CDK6, FAM20C, TIMM23, JAZF1, HAPLN3, IMPDH2, CSNK1G2, CREB5, EMG1, RIPK2, TRIB2, PLIN2, KRT14, TMEM208, AEBP1, EIF4A1, CD109, SLC25A43, ARHGAP24, PRDX4, CST3, TCEAL9, WASHC5, SMYD2, KCNT2, WARS1, LAPTM4B, CYSLTR2, ADAMTS2, PHF19, MOB3A, ARPC5, BAIAP2L1, DPY19L2, BMP1, C1R, LSM4, EHHADH, METRN, TMEM167A, SLIT2, IER3, C1QBP, PTK7, DNAJB11, KRT16, SPON2, CSTF3, PPIC, DYNLT3, ANGPTL2, CFH, GPR176, SIRAL2, CNP, KRT6B, GRK3, GAPDH, CCL26, CHCHD1, PDIA6, TPGS2, EIF4G1, PLPPR4, ECM1, GALNT2, ANKRD10, TXNDC9, MYL12B, RUSC1, TRPC4AP, RABGAP1, NEURL1B, CYP26B1, PCOLCE, HDGF, CHSY3, GDE1, DPM2, CCM2, UBE2L5, IFI27L2, GNL3, GPX8, TMEM45A, CLIC1, PIM3, SERPING1, CA4, ICAM1, COL4A2, BOLA3, LEF1, ACBD3, XKR6, PRKX, VPS13D, SNX24, HLA-B, COL6A1, SERPINH1, MTHFD1L, AP2A1, IKBIP, ADCY3, ARHGAP18, PSMB3, MRTFB, ARHGAP42, CKAP4, SH3GL1, ZNF703, RAB13, ZNHIT1, TNC, CCN5, C1QTNF1, OSBPL5, RARB, RIN3, GJC1, VKORC1, OLFML2B, IFITM2, ODF2L, GFUS, DPY19L1, ACTB, PSD3, ENG, CDHR3, COL4A1, MANF, SDC2, INHBA, FGF7, LRP12, WFDC1, FMO3, CERCAM, SH3BGRL3, SSR4, CDC42EP1, CPM, PSMA5, CD163L1, PAM, LY6D, DEPP1, TMEM176A, SYDE1, PSMD2, TMED9, VCL, GRN, UQCC2, NREP, SREBF1, PDE4B, VMP1, IDH2, VOPP1, SEPTIN8, AP2S1, CFL1, SLC25A24, NES, CASP4, SLC44A2, TWIST2, C1orf198, TMTC3, CDKL1, ETHE1, LAMC1, PNP, ADAP2, FXYD5, PIM1, SNX6, TXNDC15, PPA1, MICAL1, SEPTIN4, MRPL47, TP53I3, MTCH2, FARP1, NNT, PALM2AKAP2, MAP7D1, RCN3, BICD1, GET3, JPT1, IFI6, TMED3, PLSCR1, NOD1, TMEM123, PRR5, MGP, FLII, IFNGR1, TWIST1, VPS16, ADPGK, SLC25A39, HSP90B1, TBK1

Column: 41419_2021_3724_MOESM8_ESM.xlsx-Mes_Peri2_CtrlPsor_DEG_SigDownG-Unnamed_0
Caption: chart in (Fig. 3D) and all differential expression data was listed in (SI Table **4**)  Supplementary table 4
Genes (23): KCNG2, DMKN, RPS4Y1, KRT2, MT1E, MT1X, KRT1, RPL36A-HNRNPH2, DDX3Y, CCL2, UBR1, MT1G, LGALS7, MT1M, SRSF12, SFN, DNAJC27, MT1F, GRIN2A, SEMA4A, KDM5D, MT2A, ZNF442

Column: 41419_2021_3724_MOESM8_ESM.xlsx-Mes_SM_CtrlPsor_DEG_SigDownGene-Unnamed_0
Caption: chart in (Fig. 3D) and all differential expression data was listed in (SI Table **4**)  Supplementary table 4
Genes (145): DTNA, MIA2, WASHC1, VWA1, ALDH2, JAM3, BIN1, RBM6, TEAD1, RBM39, FBXL20, SLC38A1, GNAQ, MAP4K5, GALM, SVIL, ZNF800, MAP2K5, RBPMS2, TACC2, BMPR1B, FAM13B, MEF2A, TSPAN15, MT-ND1, RABL6, ETFB, USP9X, PLCB4, KAT6B, LSM14A, EOGT, NRN1, DOCK3, MT-ND5, ATP2A2, FGFR1, SHANK2, ACAT1, MT-ND2, PPP2R2B, MT-ND6, FAM162A, ZBTB4, ANK2, TMEM129, DIP2C, HSF4, ZNF248, ANKRD40, PKD2L2, PSMD14, TTC17, OPA1, ATP1A2, NEK9, UBTF, ROBO2, ANKRD50, UBP1, HSDL2, FILIP1, RBM38, URI1, KCNB1, AHDC1, BCHE, PRSS23, TTC3, PDE4B, SLC8A1, IQCB1, MT-ND4L, MACROD2, TOB1, ZNF516, CKB, PDE4D, MAPT, SPOP, EIF5, NME4, SRSF7, MAPK4, GOT2, BICC1, ROR1, ALDH1A2, TGOLN2, TRIM23, CELF2, CSRP1, AGAP1, MT-CO3, RALGDS, GRIA3, RNF2, UQCRC2, RHEB, EFNA5, RAP1A, ITCH, GRIP1, NAALAD2, CACNA1C, FGFR2, LARP1B, MT-CO1, DDIT3, ID2, STXBP5L, CHCHD10, P2RX1, EHMT1, CCND1, GALNT17, NR3C2, SYNM, GNB1, NT5DC1, PDZRN4, CACNB2, CNKSR3, ARHGAP6, ELAPOR2, HADHB, CCDC85B, PGM5, NFIA, NCKAP1L, GOLGA8A, CKM, PSD3, MBD5, ZBTB20, PYGB, SLC25A23, THRA, ACADS, RYR3, NCOR2, ADAM22, HCFC1, NUFIP2, IRF2BP2

Column: 41419_2021_3724_MOESM8_ESM.xlsx-Mes_SM_CtrlPsor_DEG_SigUpGene-Unnamed_0
Caption: chart in (Fig. 3D) and all differential expression data was listed in (SI Table **4**)  Supplementary table 4
Genes (78): MAP3K8, MT1X, LMCD1, ARID5A, BGN, COL14A1, THBS3, YWHAH, SEPTIN4, LY6D, S100A2, CAPN12, TCEAL4, KRT16, SPARCL1, WDR45, PAM, COMTD1, S100A8, SH3BGRL3, A2M, KRT14, BATF3, CCDC7, ISM1, YPEL3, C1S, IGFBP6, AQP3, RHOD, KRT6C, KLF13, S100A11, CCDC80, FADS3, SLC75A1, KRT6A, KRT17, MXRA7, MFGE8, ZKSCAN1, LGALS7B, GULP1, PKD2, IRF9, S100A9, SCX, CDC16, TIMP1, COL1A2, KRT6B, S100A7, TMEM45A, TUBA1C, AKAP13, COL3A1, STARD13, CAVIN3, LHFPL6, CCDC167, IFI16, CEBPD, NNMT, PDIA5, CSTA, NEK3, KRT5, POLR2L, SOD3, CLU, KRTDAP, MGST1, YBX3, MFAP5, DEPP1, C1R, SPRR2A, IFITM3

Column: 41419_2021_3724_MOESM8_ESM.xlsx-SchM_MLN1_CtrlPsor_DEG_SigDownG-Unnamed_0
Caption: chart in (Fig. 3D) and all differential expression data was listed in (SI Table **4**)  Supplementary table 4
Genes (97): APCDD1, FRMD5, KLHL7, TUBA1B, SEMA3D, SELENBP1, CRABP1, DLGAP2, PNKD, EEA1, UBP1, PCDH11X, FBXO2, SMIM26, PER3, SORBS2, SNAP29, RPTOR, ZNF91, SLC24A2, SFTPC, FXYD3, NDRG2, PREX1, BCAN, SLC24A5, DKK3, RAMP1, TPPP3, S100A1, SNX14, SGCE, CHADL, PIGP, SRSF6, CMIP, LGALS7, CUL2, NELFB, TMPO, MTOR, SCRG1, FSTL4, SLC16A10, ZNF346, PRELP, CCDC12, NFATC2, ACADM, PTGR1, HECTD2, FHIP1A, LRP1B, ARL2BP, RAB28, ZNF721, GCNT1, ATG10, TMEM220, KCNK2, CEP72, TMEM97, USP54, SIAH1, TMTC2, OCA2, AGPAT5, KATNA1, PCSK2, ASPA, HFM1, CHN1, ZFP64, AK1, DPP6, P4HA2, FBXO25, ATP2C1, DOCK10, CISD2, APBA2, KRT2, RXYLT1, SGK3, HR, H1-10, NALCN, DIPK1C, CRYM, PPP2R2B, USP13, GAA, TMEM47, PAPOLG, FGFBP2, GPAT4, TRIM9

Column: 41419_2021_3724_MOESM8_ESM.xlsx-SchM_MLN1_CtrlPsor_DEG_SigUpGen-Unnamed_0
Caption: chart in (Fig. 3D) and all differential expression data was listed in (SI Table **4**)  Supplementary table 4
Genes (7): S100A9, BST2, S100A8, VPS35, CHCHD3, IFITM3, STAT1

Column: 41419_2021_3724_MOESM8_ESM.xlsx-SchM_MLN2_CtrlPsor_DEG_SigDownG-Unnamed_0
Caption: chart in (Fig. 3D) and all differential expression data was listed in (SI Table **4**)  Supplementary table 4
Genes (1822): ATP13A3, FBXO8, RETREG1, DDB2, CFAP298, HMGB1, PGM3, SNX1, GYPC, SNRPD2, SLC25A3, S100A13, ATP6V1B2, LBHD1, EMD, ZBTB10, PSMB4, ATXN1, GSTZ1, HMGCL, MAF1, CCDC47, CRY1, CSRP2, NUP98, DERL1, RORA, ANKRA2, WDPCP, ROPN1B, KDSR, DDX3Y, PNPLA4, DNAJC7, RXRA, FNIP1, ZNHIT1, NR2C2AP, CALCOCO1, CNIH1, RPL35A, NTRK2, ARL5B, FNTA, SETD5, TMEM132B, RBM6, WBP4, SPOPL, ASB9, EIF4A1, EIF1B, NBDY, EIF2D, AP2B1, F2RL1, DNAJB4, PARP2, RNPEP, CFAP97, ZNF12, CCNB1, INIP, ARF1, TSNAX, GALNT14, EIF2S1, GTF2A2, HNRNPH3, ZBTB20, FAM204A, FXR1, H1-10, CTNNAL1, PIGH, CA12, VAMP8, HCAR3, MLF1, CIRBP, COMMD6, SDE2, CALM2, SFT2D1, RPS23, UQCC2, LSM8, TSR2, NECAP2, GTF2H5, RBM17, HECTD1, PRPF39, HUWE1, HNRNPK, IMPDH2, BLOC1S6, CREBBP, TWF1, VPS36, MLF2, SKP1, PRMT5, RPS10-NUDT3, TNFRSF18, FGFR3, CDKAL1, ARL4C, SETMAR, MCUR1, ADAM9, TSN, SREK1, PDLIM1, SP100, SF3B3, CYBRD1, CSGALNACT1, SNRK, PITPNB, SF3B5, ADISSP, TGFB2, SEC63, DESI2, ANK3, TP53AIP1, C9orf78, ATP5MC1, UFM1, DHRS3, CARMIL1, WDR45, OPTN, RPL7A, GTF3C5, ORMDL1, TOP1, S100A2, MBTPS2, ATF3, DPP6, ATP5PO, PIP4P1, PPIA, CLPP, USP9Y, BTRC, SELENOP, ZRANB2, DMKN, DNTTIP2, RALBP1, FCGRT, KAT2B, CACNB2, BEX4, MIB2, CRIP2, CCS, MAPRE2, PMVK, CCDC80, PPP4R3B, ZG16B, CD63, SFN, IL20RB, EXOSC7, SRGAP2B, BACH1, DGUOK, OXA1L, EEF1E1, MYG1, PAK1, RLIG1, NOP10, ING1, GSTM3, PDHB, SMIM29, EPAS1, ACTR10, IFT25, ADAMTS17, RABGAP1, EIF4E, NDUFA11, SELENOW, COPS8, UBAP2L, SNRPB, MYL12B, BCAN, KCTD3, ERAP1, UBLCP1, RABGAP1L, CHADL, RND3, MT1X, EIF3H, ZBTB37, LSAMP, RBM3, NIT2, DBF4, PSMB3, PTPRM, EPRS1, IGFBP3, TTC3, SLC35B2, VPS4B, SRD5A3, TMEM97, MCCC1, PFDN5, RNPS1, BRI3, NFYB, TIMMDC1, TMEM167A, VDAC1, MVB12B, CLEC2B, IL1RAP, PRKCB, RPS21, LAMTOR4, KLF9, HNRNPU, RPL26L1, CYRIB, TOMM5, MAP2K4, ENOPH1, MOK, DGKH, NOC3L, RFWD3, AR, HNRNPF, TUBB4A, SVEP1, TXN2, ERC1, NGRN, PSMB9, ARPC3, OGT, SLC2A4RG, PUM2, PSMD11, MRPS28, CYP3A5, RBMX, STAMBP, SIPA1L1, PCBP2, VEGFB, PALS1, MAFB, FAM135A, EEF1B2, SMARCA1, NOA1, ALG13, EIF3L, CCDC22, SLC43A1, SLC43A3, SRSF2, EGR2, TNFAIP3, MRPL10, LSM2, KDM3B, ATF6, BTF3L4, APOE, GATM, SRP14, ASAP2, DRAP1, HADHA, UBXN1, CAV1, MTCH2, ZNF426, MET, ZBED11, FEN1, PANX1, MRPL43, MED13, ARHGDIB, PGAM1, SLC36A4, LAMTOR1, EID3, FUT8, FAIM, ANKRD36C, IFNLR1, VIM, EIF3I, CAPNS2, PPP6R1, DST, NECAP1, MED13L, EMX2, MATN2, RAB5C, MICAL2, KIF16B, RPS6, BLVRB, AHCYL1, BCLAF1, NDUFB7, RAC1, VPS33A, RIOK3, ARF4, SERF2, TAF9, POLR2K, GNPAT, BDKRB1, RNF6, GDI2, PLD3, PRDX5, ERP29, SLC41A3, GCC2, EIF4A2, CAPZA1, APOD, PKNOX1, DNAJB14, SAP30BP, ARL4A, SLC9A1, PHYH, PCMTD2, SPINK5, KCTD7, GPS1, HEXD, TMCO4, ZNF398, RETSAT, SYNE2, DUSP12, IK, STX8, TSPAN5, NDUFA2, OSBPL9, DGCR6, B3GNT5, HCFC1R1, PARK7, RYBP, PIGN, EIF1AY, WDR46, KCNK1, FXR2, PSMD12, ZFP14, MAP4K5, MLANA, MPP7, RAB7A, CKLF, THOC6, PLEKHG3, IRX2, CLNS1A, RPL36, SYF2, ZNG1E, HIRIP3, RSL24D1, AFAP1L2, RANGAP1, FBXW7, STOML2, ST8SIA1, SNRNP40, POU2F3, PAICS, RNF7, GTF2B, CTNNBIP1, SSR2, ATXN2L, DPP7, SMAD1, FOXQ1, PCDH7, EYS, ANKRD22, PPP1R10, NFATC2, HACL2, CFAP36, CCNH, SHC2, PCNA, SPART, LRRC37B, SNRNP25, MDH1, KANTR, MYO10, TTC14, PIK3CA, TAGLN2, DBP, MT-ND1, CCNC, STAT5A, VKORC1, BMPR1B, COMMD9, ATP11B, HTATIP2, HAUS4, HLA-E, PSME1, SCML2, TXN, MRPL23, ATG10, YWHAZ, ECSIT, SLC6A6, ITGB1, SFR1, VTI1B, RPL26, VMA21, DAPK2, FKBP8, CRBN, STARD13, VPS26C, SERPINB7, THOC1, LYSET, PHYHD1, EIF2B4, TYRO3, PSMD3, RPL41, GABPA, ANAPC5, AHNAK, IPO7, SMDT1, IGSF11, AHSA1, CUTA, TMBIM4, RDH11, ABCA12, ARMC1, ABRAXAS1, MSRB2, DPY30, CIDEB, CBR1, PTPN6, RPLP0, PRKCE, SSBP1, CGRRF1, PHLDB2, SLC24A5, COA3, ILF3, FRRS1, EEF1A1, SPCS2, SERINC2, EIF3K, BASP1, LPCAT1, SYTL1, STX16, TRIAP1, DHX40, UTP11, GUK1, ANKFN1, ZFAND6, POLR2G, COBLL1, ZNF706, ZDHHC8, GNAI1, TIMM10, B2M, NUP210L, EXPH5, RPL5, WDR75, DNAJC8, ZFY, TMEM222, TMEM41B, CLEC12B, GPR137B, KRT15, SRSF3, RPL14, RPL32, LGALS7, PSMG1, FCHO2, C12orf57, NFS1, VAT1, CIB2, PFKM, RPS11, PRPF6, RPL18, WDR47, USF2, HAT1, ZNF146, PLEKHA1, OTUD4, FBXO17, GULP1, PLP2, GDPD2, SLTM, EXOSC9, ATG16L2, NELFB, NXPH1, MMP24OS, PARD3, GAR1, PHLDA1, PRR7, ANP32B, SPOP, SF3B6, CPNE8, GKAP1, UBE2D3, ALKBH3, RPL17, SEC11A, PDCD2, SEMA4A, HCAR2, PLA2G4E, RCAN3, ETFA, SERINC1, RIC3, USP37, TMEM109, CHMP3, PSMB1, LGI3, DDOST, ZNF429, PKP3, RPS9, TNS3, DHRS7B, AP3S1, NUDT1, MAGOH, DYNC1I2, H2AJ, ZFYVE9, IKZF2, PPT2, RPS12, NFKBIA, SLC25A48, TRIP12, TMEM167B, TBCA, BTN3A2, XYLT1, VPS4A, LRRC8B, KRT10, TNFRSF14, ASCC1, CCT8, SPCS1, CPNE3, PRPS1, SDAD1, SLC35F2, RETREG2, ZNF609, CRYM, FAU, PEF1, PDCD6IP, TSC22D3, SEPTIN10, ATP6V0E1, TUBB, RTRAF, NFKB1, ABLIM1, SPOCK1, SRP72, WIPI2, SELENOH, PPARD, KHDRBS3, TMEM60, PTPRZ1, FEM1A, PRKCI, RBMX2, ATP5MJ, SNRNP35, MANBAL, CALR, PSEN1, CYB5R1, PARP11, TEP1, CERS6, CD44, UBL5, ZNF787, NFRKB, EFR3A, ATP5IF1, MLLT3, TMEM14B, TMEM70, EIF3E, MAPKAPK3, KRT31, DGCR6L, PIN1, SP1, RPL23A, EPN1, COMMD7, MACROD2, PTK2, RPL13, EIF1, TINCR, SCAF4, NAP1L1, UGT2B7, CST3, S100A10, NOX1, RPS25, NT5C3B, ST3GAL2, ATPAF2, CNOT8, GGCX, BLOC1S1, WDR11, ARPC5, RAB11B, CD164, FAM162A, RPL7, C11orf58, RTL8C, KLK11, PSMG2, NEO1, NIFK, RPS24, KLHL27, API5, LRMDA, NONO, SGK3, BPTF, AMPD3, QKI, KXD1, TSG101, DAZAP2, CEBPZ, SRRT, YBX1, MYNN, RBM15, SNW1, TARDBP, NFKBIZ, RPL37A, TMEM203, CA14, MGME1, PDCD10, JUNB, TMEM256, GTF3A, NAP1L4, HNRNPUL1, STX10, SERBP1, IRF4, SEMA4C, ACVR2A, ALDH3A2, EDF1, BIRC3, IRF1, SMARCC2, RBX1, MCM7, SP4, CISD1, SRSF5, UBE2V2, POLR2F, RNF227, MED31, TMED10, C1orf216, HPRT1, CDIPT, SWI5, SLC35A2, GPNMB, FBXW5, POLR1D, ACTR6, PPP2CB, ANAPC11, STAU1, AEN, EMC6, LAMTOR5, RPL19, HMGB2, XRCC6, SLC4A4, SYCE1L, RPS20, PRPF38A, SNRPG, RPS19BP1, POLR2I, ATP6V1E1, ACAP3, PHF10, KCNN2, NENF, ASF1A, ELOB, WRAP73, CTSZ, PLCXD2, SERPINH1, S100A4, SMPDL3A, CLIC1, PON3, DNAJC19, ADH5, PTPN20, TMEM120A, UXT, UBXN8, POLR2A, VPS37C, NR2C2, WNT7B, IFT81, PRKCA, SMIM13, UBE2M, RPL3, EGLN3, USP38, ATP2B1, HIVEP1, PPP1CC, KLC3, RPS27A, MBD2, ZMAT5, ZBTB35, ADORA2B, NUMA1, IL6R, ARID4A, CCNI, GOLGA7, H2BC21, RAC3, HIKESHI, PTPN13, ACTR3, CLTA, HLA-F, CHAMP1, MAP2K3, CCDC91, SCFD1, FANK1, CDC37, CEP170, ATF2, KDM7A, PLA2R1, SUPT6H, SNAI2, STN1, DEGS1, SMURF1, CHMP2A, TMTC2, RPS8, TPRKB, MTERF2, RPL8, ZC3H6, HMCES, EID1, UBA52, ARPC1A, POLR1H, MRPS18C, UBE2E3, RPL37, RPL7L1, RBBP7, SRA1, THOC7, RPS4X, WNT3, CEBPZOS, HPF1, DCLK1, CLXN, PRDX2, KIT, C18orf21, WLS, FSTL4, PHC2, FTL, GAPDHS, BDH1, PTRH2, SLMAP, RNASET2, SZRD1, LMBRD1, TMEM126B, SLC66A3, EIF2AK4, PSMA6, TMEM108, HNRNPA2B1, CHRAC1, DUSP7, GRK3, GAMT, SCAPER, DDX17, PGAP1, SNX12, TMX1, RPS3A, PLA2G12A, KIAA1217, ARAP2, HSPB2, ERAL1, SRRM1, SARAF, NAT10, NELFCD, SUPT16H, TLE4, MMGT1, RNF141, UBR7, PMEL, DSTN, PDGFC, IQGAP1, CNBP, CCT2, POGZ, THAP12, TFAP2A, LAMB4, FYRD1, XRCC5, PHB2, UBXN4, COXFA4L2, MTSS2, CPSF7, RTN3, IFT122, ARMC6, ATP8B2, GTPBP4, CASP7, CD59, SUMO2, FKBP1B, FEZ1, GRK6, FBXO11, RPL24, ANKRD49, JDP2, ACAT2, CHURC1-FNTB, GRIP1, POF1B, MTRES1, RPLP1, RFTN2, SLC1A4, NTF4, SGMS1, MCL1, ATP5MG, IFNAR1, C9orf72, RPL36AL, RPS15A, EIF4EBP1, BOD1, C6orf141, KMT2E, FERMT1, DAD1, AKIP1, ENY2, PEPD, SMC3, CSRNP3, ELOC, EI24, TNFAIP8, UTP4, PSMD9, GNA11, HSD17B12, RWDD1, TOMM6, HOPX, ABCF1, NPM1, CLPTM1, CDV3, PPIL3, ATP6V1F, LDAF1, TIMP1, ZNF664, CREBRF, FXN, RAB21, KHDRBS1, MBIP, CDH13, PABPC4, TMEM258, STT3B, GATA3, CLCN6, RPS7, TMED4, COPRS, SUMO1, PLEKHA5, RTF2, NKIRAS2, AGTPBP1, POP7, HAUS1, ADIPOR1, EMC7, LNPK, STXBP6, NBPF11, APRT, PAF1, MPP1, NEGR1, ZNRF2, IL1R2, CRIP1, AGA, PTCH2, BMAL1, LDAH, PPP1R11, ATP5PF, ANKRD37, HNRNPDL, MAPK1IP1L, GPD2, VAMP3, INTS3, CCHCR1, MAPRE1, CHMP7, MRPL42, AKAP12, RPS3, SMARCC1, TOMM20, CCDC3, MIER1, CALM3, ADAT1, NFKBIE, POGK, NSA2, SRGAP2C, CAV2, MED30, USP34, PQBP1, NUCKS1, TPT1, SEL1L, ETFDH, TFAP2C, ZCCHC7, MRPS6, FGFBP1, SLC38A5, TMED2, PI4KB, S100A11, P3H2, SDF2, CHIC2, ARHGEF26, DIPK1C, RAB32, BANP, TMEM179B, GSDMC, DCBLD2, YY1, POLR2L, KLHL23, PRODH, RPL23, ATP5MC2, SRSF9, MT-ND6, PTGER4, NSMCE1, SNRPD1, SNRPE, TRPM7, HSBP1, GET1, DLG2, RPS17, RPS19, RBIS, GRINA, YWHAB, UBE2L5, NDUFB1, GABARAPL2, SNRPN, RAP1B, MEPCE, PEX7, PRKD2, NOAZFP, MECOM, CASP14, DCAF16, DDX3X, GGNBP2, SSBP2, NOMO1, TAF7, MRPS18B, TOMM7, COX7A2L, MRPL19, HSPA2, NOCT, SLC25A53, RPL10, C1GALT1C1, PSMC1, GJC1, LMAN2, BAIAP2, TET1, MTRFR, SCAF1, BRAP, ZNF385A, POLR1E, HMGN2, ITGA6, PHIP, PIK3C2G, TRIM8, COMMD3, NACA, SMIM30, RPL4, RGS7, UBE2E1, F2R, TRAK1, FABP7, HAX1, ELL, WASF2, TOR1AIP1, MIB1, PBX3, GOLGB1, KRT1, RPL39, SOX5, TCEAL8, SEPTIN1, PEX11B, STAM, TTC19, ARHGEF28, NDUFB10, MYBPC1, HINT1, ZNF655, BRWD3, MICAL1, BCL10, SEC61G, RSL1D1, RPL10A, UNC5C, LRRTM4, PRG4, FAM117B, NDST3, EEF1D, ATRAID, RRS1, TSC22D2, PRDM10, ENSA, FAM174A, LIMA1, POFUT4, DIP2B, NDUFA10, NOP14, RRAS, BTF3, KDM5C, YPEL3, RPS14, OSER1, SFPQ, AHNAK2, PSMB8, EXOSC8, TYRP1, MKS1, MKRN2, TNFRSF19, YARS1, RPL35, PPP2R5A, ALDH3A1, LRP4, ERH, PIGV, CSDE1, SH3RF2, SLC25A39, RPS15, HYKK, PRPF40A, ATP5MK, TST, PSMA4, POLDIP2, ZCRB1, PPP2R2D, MRPL33, RAB1A, PAK1IP1, CATSPERG, RPL29, DYRK1A, JMJD6, NBR1, CTDSP2, DCTD, TTC5, SMPD1, RINL, IL34, TAF4B, PIP5K1A, RHOG, RBM39, OSBPL8, SMIM20, EIF2A, CTDSPL, NSG1, SNRPA, WFDC5, ARRDC4, CLP1, PSAP, SPTY2D1, SYT17, ASAH1, HCCS, BCL2L13, EIF3G, WDR26, ERGIC3, RPA3, MYO9A, EXOC6B, MRPL47, TMEM205, KRT5, PCNP, UBXN6, S100A1, MBNL1, CHMP2B, PSMA2, DDX10, EMG1, NAPRT, KCTD8, CENATAC, DENND3, SRRM2, HNRNPH2, PTP4A1, PGM5, UMAD1, PMP22, SDCBP, ALYREF, FER, MRPL45, MRPS23, OCIAD1, METTL26, XPC, C8orf76, TPPP3, NDUFS1, ASS1, NOLC1, GSTO1, FAM114A2, KCNK7, UBE2R2, DENND4A, CRIPT, LHFPL6, PTK2B, NID2, DENND2C, MGST2, ZNF626, DDX21, TGFBI, GOSR2, ATP5F1E, DSC3, CKS2, MRPL32, GPBP1, TMEM219, NEDD8, ERCC4, NOL11, RHOC, MAP9, PRELP, PPP1R14B, CIRSR, GADD45A, PPP6R3, SCP2, MTHFS, PRDX4, HSPE1, EPHA2, SSH2, PPL, ARL2BP, TRA2A, GNG12, PHF20L1, SUPV3L1, RPL28, TMEM18, RAB9A, SPSB3, HNRNPD, DYNC1LI1, MYLIP, RPS18, PCF11, TIMM22, MUS81, SOX6, ZNRF1, LSM6, RIMBP2, LSM5, SMARCD3, DCAF13, RPS5, CD82, DDX46, H2AZ1, NDUFB4, ANO6, RHBDD2, GARNL3, ZFP90, PHGDH, DIDO1, MICA, GON7, ITGB1BP1, NDUFAF3, PSMA7, ZC3H12B, USP20, PTOV1, MFAP1, ACSL4, ZNF106, TEX10, NDUFS4, GOLM1, LRRC1, ZNF136, NIPBL, TCTN1, PPP1R7, LRRC58, ITGAV, TMEM14C, SMG7, NDFIP2, ITM2B, GFUS, NECAB1, TIMM17B, STK4, PRXL2A, FXYD5, POMP, PSMA1, SAP18, DTD1, CEP57L1, CAPZA2, RPL15, BMP2, PAIP2B, EIF3F, LDHA, TM2D2, MEIS2, HIVEP2, TPD52, EEF1AKMT2, NSUN6, PLA2G15, CCDC159, ABTB1, SDHAF2, RSRP1, TAX1BP3, DCTN3, ZNF185, ABHD2, THAP2, MITD1, CSNK1G3, EXOSC3, UTP18, ARL4D, CREBL2, SOD1, HLA-A, TEAD1, MITF, DMWD, CRABP1, RBBP4, PRDX6, RHOT1, CDK6, UQCRC2, EZH1, MARCHF6, REL, PFDN6, PPP1R12A, SNRPA1, MRPL28, KANSL1L, ITPRIP, RPS29, CYB5A, VOPP1, TFG, MAF, COL17A1, NUDT13, ZNF274, KCTD5, FBXO9, MGST3, BAZ1A, RPS4Y1, FUNDC2, RAB38, MMP28, HMGA1, LYSMD3, CCNK, FIS1, TRIM13, NQO2, GSK3B, GPR155, DCN, HSD17B8, PJVK, FADS2, SPRING1, TSEN34, UBE3A, SNU13, MEI4, PTGES3, IMMP2L, SNX3, RPS27L, EPB41, ZNF254, GPM6B, LAMTOR3, STMN1, DDA1, ADRB2, SLC10A6, AASDH, DDX41, NPC2, GJB5, RPA2, KGD4, RPL27, MACROH2A1, FUBP3, ANAPC16, SPPL2A, TIPARP, TMEM175, XRRA1, PEX10, ETS2, PSMB7, HNRNPH1, PPCS, METTL9, ISOC1, OSMR, PABPC1, METAP1, IQGAP2, EEF2, DDX27, NFATC1, PSMD4, GOLGA4, NUDT12, ANKRD33B, TRIR, FAM177A1, TNPO2, AFF1, LUC7L2, CABLES1, TRIM3, PFDN2, EDC3, IFI27L2, PAN3, DHX15, CAPG, FASTKD4, ZNF704, USP31, NDRG3, TOX4, ROBO1, UCK1, DNPH1, IFT22, GPAT3, CCDC124, MED10, EMC2, RHOA, CLN6, TUBA1A, FRYL, RPL12, SNRNP70, TFDP2, S100A14, SLC30A7, TXNDC9, PSMD6, SRSF1, TESK2, MZT2A, TRPT1, AAMDC, PDLIM2, LGALS7B, ICAM1, ARPP19, NAA15, PTEN, CAPZB, DKC1, CCL27, MAPKBP1, CTSF, CDH3, ABCG1, FHL2, DAPP1, EMP3, MOSPD2, CCNDBP1, SDR16C5, RACK1, NFE2L2, RPS2, TIMP2, TAPBP, LRRC41, NLGN1, HPGD, EAPP, CCDC59, TFAP2B, TERF1, CWC15, FOXN3, CLU, SERPINB2, ORC3, RABGGTA, TLCD3A, RPS27, PELI2, SKIC8, TNNT1, ABI1, PPP1R14C, CLSTN1, MBNL3, ARPC5L, TMEM91, RPL22, RBM14, PHPT1, DSN1, SPAG7, TOR1A, USP12, ETAA1, JRKL, BRK1, LRIG3, CALM1, PIAS1, SH3PXD2A, ANO1, GALM, RLF, NUCB1, SF3B2, TRNAU1AP, MAVS, TMA7, GLO1, PPP2R3A, SMARCA2, DDX5, RPL18A, SRGAP3, CYP4F12, AFTPH, WAC, SMARCD1, PITHD1, FRG1, UNC50, SRSF10, PLXND1, RNF217, ARPC2, DENR, BCHE, SH3BGRL3, MYO1C, EIF5A, QARS1, XPO7, MTA3, KAT5, ANKRD50, TCF4, IKZF5, FAM120AOS, ZNF264, MZT1, MFF, ZZEF1, TAX1BP1, FRMD6, MFSD2A, EIF3M, MMS22L, BTAF1, RAB1B, PRPSAP2, APEX1, BTG1, DDX18, WARS2, COG6, COQ4, PKIB, GJB3, CFDP1, RNF11, PNISR, CCNG1, YIPF5, DEK, MED28, ARID2, RPL34, NDUFAB1, POSTN, BCAP29, MYEF2, CFAP68, OTUD1, AP1G1, DCP1A, HMGN3, TMEM11, OSGEP, ARF5, SERP1, PLP1, C21orf91, FKBP1A, GRN, POLR2C, LSM4, UBTF, SHROOM1, TMBIM6, PAWR, ASXL1, PPP2R2A, ADD3, DCTN2, DXO, ARL1, SMG1, ADRM1, CHCHD2, CHURC1, N4BP2L2, RPLP2, SRGAP2, EIF3D, SLC1A3, CRYBG3, RPL30, CXCL14, TNPO3, UBQLN1, NRXN3, MTRF1L, PNRC2, USP22, RCN2, PAG1, ERRFI1, ADM, FTH1, MTERF3, RPS13, INTS6, RABAC1, MRPL49, BCAP31, OLFM2, PECR, NOP53, UBE2I, MEA1, COA5, SEC11C, SUGT1, IL18, EFEMP1, PDE4DIP, NXT1, COPS6, INPP1, CADM2, EDA, RBM27, YJEFN3, RPL11, DHRS1, KTN1, MRPS16, CUL4A, APH1A, TLK2, NIN, CLN8, GOLGA2, COX7C, RAP1A, CLEC2A, DEPDC7, CDK5RAP1, PIH1D1, FBXO7, STAG2, USP8, SERPINB6, TRMT112, CDC42, CCDC125, SIVA1, WDR13, EAF1, RBPJ, GJA1, SP3, TNRC6B, SKAP2, TRAPPC6A, PCDH11X, RPS16, TANC1, NOB1, RAB2A, ZMYND11, OFD1, C1D, CNPY3, BTBD9, MAP3K1, NADK2, ZNF524, THYN1, UGDH, C3orf52, RPSA, CCT4, CTTN, PIGF, U2AF1, MTIF3, ZNF850

Column: 41419_2021_3724_MOESM8_ESM.xlsx-SchM_MLN3_CtrlPsor_DEG_SigDownG-Unnamed_0
Caption: chart in (Fig. 3D) and all differential expression data was listed in (SI Table **4**)  Supplementary table 4
Genes (130): FXYD3, SLC39A14, NDUFA7, JMY, PNMA1, FBXO2, DDR2, C1orf35, SEMA3D, AKAP12, ATF3, NR4A2, DNAJB1, FBXL3, TOP1, CCZ1B, PRPF38A, FOXP1, CRABP1, SLC35F1, TTC19, CNTN1, DIP2A, GCNT2, FOXO1, CAPRIN2, PHLPP1, MT-ND6, ZDHHC4, TAPT1, PPM1B, EMSY, DLGAP2, KRR1, EGLN3, FSTL4, KCNE4, CTNS, TAF9B, TGFBR3, PFKFB3, ARID2, TPPP3, SRSF12, ATOSA, BCAN, XYLT1, MAP3K3, MIEF1, ANKRD37, ARHGAP26, GATD1, SH2B1, RNASET2, PLCB4, KLF2, WNK3, SSBP2, NDRG2, MAF, GPCPD1, ASB3, EXD2, CPSF2, ERCC3, CWC25, PPP2R5A, EFCAB5, NOTCH1, GLCE, TEF, DCK, DHX38, ZBTB2, STARD7, PRKAR2A, COXFA4L2, MT-ND5, ATF1, RAMP1, DAPL1, SKI, NEU1, ZMYM5, HSPA1A, HAS2, TMEM132D, DOCK4, BCL7A, KLHL5, MTMR12, JUNB, SNX13, FGFBP2, PIP4K2C, ZNF800, EMD, MORC3, PGM2L1, KCNIP3, CCNG2, NRBF2, CTSF, SELENOI, LDB2, PHLDB3, SLC35F5, NOTCH2, ZER1, ARMH4, AGO2, PREX1, PPP1R13B, USPL1, HSPA1B, CDC42EP4, ZNF439, KLHDC1, CMTR2, MYOCOS, TMEM47, MYLIP, PELI1, IL34, KIAA1958, DDIT4, GADD45A, COPZ2, LGALS7, IFT57
